Paper: PMC7017194
Gene lists read by software from the paper's tables and supplementary files (Rummagene). Names were converted to human gene symbols, whatever the organism studied; row order is not kept.

Column: cells-09-00083.nxml--Gene_Name
Caption: 72 proteins were identified, which were quantitatively increased in comparison to the healthy scaffold (**Table 2**)  Significantly abundant proteins in decellularized cirrhotic scaffoldsSDHAIGKV1D-33FLNALAMA2CD47EHD2CHST4EMILIN1NCKAP1NOP56COL5A1ADH1AIGLC3TNS3GNB1PKD1L1CAV1MEMO1HBBLGALS3LTBP4RPL10AKR7LCOL10A1
Genes (19): BST1 C1QB CLTC CTSG DNAJB9 EFEMP1 FBLN5 FHL2 FLOT2 HLA-DRA HSD17B12 IGFBP7 LOXL1 LXN MFAP4 NDUFB3 S100A9 TMEM43 TRAM1

Column: cells-09-00083.nxml--Gene_Name_1
Genes (23): ADH1B APOC3 CTSS FBLN1 FBLN2 FBN1 FLOT1 GNAI2 GPX3 H3-3B HNRNPM LTBP1 MYO1C MYOF PDLIM7 RRAS SEC22B SERPINA1 TBL2 TGFB1I1 THSD4 VCAN VDAC2

Column: cells-09-00083.nxml--Gene_Name_2
Genes (22): ADH1A AKR7L CAV1 CD47 CHST4 COL10A1 COL5A1 EHD2 EMILIN1 FLNA GNB1 HBB LAMA2 LGALS3 LTBP4 MEMO1 NCKAP1 NOP56 PKD1L1 RPL10 SDHA TNS3
